Paper: PMC9856019
Source: Rummagene, which extracts columns of genes from supplementary tables. Genes are given as human symbols even where the study used another organism, and not in the table's order.

Column: biomedicines-11-00230.nxml--Gene
Caption: increase in the expression was identified for only the FAS gene of P53 signaling (**Table 1**)  Effect of CBL0137 on cell signaling pathways in AML, MM and ALL cell linesTHP-1WNT signalingAXIN2CCND1CCND2FOSL1MMP7MYCWISPPPARDDAB2Notch signalingHES5HEY1HEY2HEYLID1JAG1LFNGNOTCH1Hedgehog-signalingBCL2PTCH1BMP4WNT1WNT2BWNT3AWNT5AWNT6Hypoxia-induced signalingADMCA9EPOHMOX1SERPINE1SLC2A1VEGFALDH1NF-κΒ signalingCSF1IFNGBCL2A1BIRC3TNFSTAT1CCL5TGFβ signaling pathwayATF4EMP1HERPUD1GADD45BIFRD1CDKN1BTNFSF10PPARγ signaling pathwayCPT2FABP1OLR1SLC27A4SOCS3ACSL3ACSL4ACSL5P53 signaling pathwayBBC3EGFRFASBTG2PCNABAXJAK/STAT signaling pathwayFCER2IRF1CEBPDLRG1Oxidative stress signaling pathwayGSRTXNRD1NQO1Log2(fold change)−10.0
Genes (67): SLC27A4, PCNA, JAG1, MYC, AXIN2, NQO1, BMP4, SLC2A1, SERPINE1, HEY2, BIRC3, PPARD, FOSL1, LRG1, ADM, CCND2, BCL2A1, OLR1, EPO, MMP7, TNFSF10, ACSL5, BAX, CEBPD, WNT6, EGFR, ID1, CSF1, SOCS3, WNT5A, GADD45B, WNT1, SNX9, HMOX1, IFNG, FCER2, BTG2, CA9, IRF1, FAS, TXNRD1, HEY1, CPT2, WNT3A, HEYL, ACSL4, VEGFA, LFNG, EMP1, BCL2, GSR, CCL5, NOTCH1, FABP1, CCND1, PTCH1, BBC3, ACSL3, STAT1, HES5, TNF, HERPUD1, ATF4, IFRD1, CDKN1B, DAB2, WNT2B
